Source: Rummagene, which extracts columns of genes from supplementary tables. Genes are given as human symbols even where the study used another organism, and not in the table's order.

Genes (25): PTGFRN, PSD3, ATF3, PLEKHS1, CXCL14, OSM, COL10A1, APOBEC3A, CHIT1, CCN4, NFKBIZ, BMPR1B, CCL20, YOD1, PSPH, DNAI7, CBS, PLPPR4, TTN, CD69, AFF3, CP, CAPS2, SLC25A37, SIX1
Column: mmr-18-05-4365.nxml--Genes_associated_with_idiopathic_pulmonary_fibrosis
Caption: the IPF patient specimens compared with in the vehicle control tissues (Tables I and **II**)  List of idiopathic pulmonary fibrosis associated genes in the integrated networksWISP1FLJ36031CXCL14TTNCASC1PSPHCCL20CD69LPPR4NFKBIZCPSIX1CBSPSD3OSMATF3CHIT1APOBEC3ACOL10A1BMPR1BYOD1PTGFRNIGHMAFF3C10orf81CAPS2SLC25A37

Paper: PMC6172385
